Paper: PMC11811486
Source: Rummagene, which extracts columns of genes from supplementary tables. Genes are given as human symbols even where the study used another organism, and not in the table's order.

Column: TPJ-121-0-s001.docx-0-Symbol; TPJ-121-0-s001.docx-3-Promoter
Genes (6): SLC39A1, SLC39A10, SLC39A11, SLC39A12, SLC39A5, SLC39A9
